Gene lists read by software from the paper's tables and supplementary files (Rummagene). Names were converted to human gene symbols, whatever the organism studied; row order is not kept.

Genes (156): ABAT ACBD5 ACSL4 ADAMTSL4 AHNAK AHR ANKMY2 ARHGAP5 ARID4A ARMC8 ATF7IP ATRX AURKA AURKB AXL BICD1 BIRC5 BMF BRCA1 BRD8 BRWD3 BUB1 CASP7 CASP8AP2 CAVIN2 CCK CCN4 CCNB1 CCNB2 CCNF CDC20 CDCA5 CDCA8 CDKN3 CENPA CENPF CPEB4 CSF1 DAB2 DOCK10 DTX3L DUT EHD4 EIF2S2 EPHA3 ETNK1 FAR1 FNBP4 GBP2 GBP4 GPM6A GPNMB GSTA2 HAPLN1 HELLS HMMR HNRNPDL HNRNPU HTATSF1 ICAM2 ID2 IFI44 IGF2BP1 IKBKG IPO7 IRS1 IVD KIF11 KIF20A KIF22 KIF23 KIF2C KLF15 LDLR LUC7L2 MASP1 MCM3 MGLL MIA3 MKI67 MNDA MOGAT1 MSN MX1 MXD3 MYL9 NEK2 NFIX NOP53 NUF2 NUSAP1 OAS3 PAK3 PBK PDE1C PDE4B PHLDB2 PI4K2B PIK3CA PLAA PLK1 POLE3 PPM1D PPP1R12A PRICKLE1 PRKCQ PRKG2 PRP4K PRPF39 PSMB8 PURA RAB12 RABEP1 RACGAP1 RGS2 RNF103 RO60 RPS24 RRM2 SH3BGR SH3BGRL SMC2 SMC4 SMO SNX10 SNX5 SOCS3 SORBS1 SPAG5 SPRED1 SRSF1 SSNA1 SSRP1 ST3GAL6 STARD8 STMN1 STYX SYT9 TIA1 TK1 TOP2A TPM1 TPX2 TRIM25 TROAP TTC14 TTK UBA7 UBE2C VWF WAC YES1 YTHDF3 ZBP1 ZFHX4 ZMYND8
Column: NIHMS59788-supplement-Supp_File_3.xls-MRTF_targets-MRTF_targets_in_B16_F2_cells_taken_from_Medjkane_et_al
Caption: low populations were purified by fluorescent-activated cell sorting (FACS) and subjected to microarray analysis (**Supp. File 3**)

Genes (27): AURKA AXL BICD1 BIRC5 BUB1 CASP7 CCK CCNB1 CCNF CDC20 CDCA5 CDCA8 DUT KIF11 KIF22 KIF23 KIF2C MCM3 MSN MXD3 PAK3 PBK PLK1 PRKG2 SH3BGRL SPAG5 TOP2A
Column: NIHMS59788-supplement-Supp_File_1.xls-Invasive_cell_population_high-Invasive_cell_population_high_genes
Caption: published gene sets with the most overlaps with the ‘invasive cell population high’ genes (**Supp. File 1**)

Genes (287): ABI1 ACADM ACAT2 ACTB ACTN4 AGRN AHCY ALG8 ALYREF ANAPC5 ANP32A APH1A ARPC5L ATIC ATXN1L B9D1 BCAS2 BCL2L2 CAD CALR CAMK1 CASP2 CBX3 CCNB1 CD8B CDC25A CDCA4 CDKN1B CELF2 CEP57 CHAF1A CHEK2 CLSPN CNOT3 COPG1 COPS6 CUL4A DAZAP1 DCPS DDX1 DDX5 DEK DENND2A DHCR24 DHCR7 DLG3 DPP9 DROSHA DUS4L DUSP19 DUT EARS2 EHBP1L1 EIF4A3 ELAVL1 EMP1 ENSA ETS1 EXOSC10 EZH2 FABP5 FANCE FSCN1 FUBP3 FUS G3BP1 GDI1 GNAI2 GNAQ GNL2 GSTK1 GTF3C2 H2AC7 H2AX HCFC1 HDAC3 HDGF HDLBP HIRIP3 HMGB2 HMGN2 HMGN5 HNRNPA0 HNRNPDL HNRNPF HSP90AB1 HSPH1 ICMT IDE IGFBP4 IGSF3 ILF3 ING4 INPPL1 IRF2BP1 ISY1 ITPRIPL2 KAT7 KHDRBS1 KIF15 KIF22 KIF23 KMT5A KNTC1 KPNB1 LIG1 LLPH LMNB1 LONP1 LSM2 LUC7L2 MACROH2A1 MAEA MAFG MAGOH MAPK1 MAPRE2 MARCKSL1 MBNL1 MBTPS1 MCAM MCM10 MCM3 MCM6 MCM7 MED23 MEGF8 METAP2 MEX3A MFAP3 MMAB MMP28 MRPS33 MTA1 MYBL2 MYSM1 NACC1 NADK NAP1L1 NASP NCAPD2 NCAPH2 NCBP2 NELFA NFIB NIBAN2 NMRAL1 NOB1 NOP10 NPEPL1 NRM NSD2 NSDHL NT5DC2 NUAK1 NUCLEOLIN NUP107 NUP205 NUP210 NUP50 NUP85 ODC1 ORAI3 OSGEP PABPC1 PABPC4 PACS2 PARP2 PBX2 PCYT2 PDIA3 PDZRN3 PFAS PHF2 PIAS1 PLAUR PLPP4 PLPP5 POLR2A POLR2F PPM1G PPP4R3B PRELP PRMT5 PRMT6 PRPF4 PRPF40B PRRC2A PSMD11 PTBP1 PTPN6 PURB RALY RAP2A RAPGEF1 RBM12 RBM38 RBM5 RBM8A RBMX RELL1 RHBDD3 RHOC RIOK1 RNF4 RNF6 RNPEP RNPS1 RPA3 RPL31 RPL4 RUVBL1 SCN3B SENP3 SETD6 SF1 SF3B3 SF3B4 SGO2 SKP2 SLC6A6 SMARCC1 SMARCE1 SMC1A SMC6 SMYD2 SNRNP70 SNRPD3 SNRPF SORBS1 SOX11 SPARC SRF SRSF11 STIMATE SUDS3 SUPT16H TAF15 TCEAL9 TCOF1 TEAD2 TENM4 TENT4A TFDP1 THOC3 THRA TIMELESS TIMP1 TIPIN TMCC2 TMED10 TMED7 TMEM97 TMPO TMSB10 TOP1 TOP2A TPM1 TPM4 TPP1 TRIM27 TSC22D4 TTLL4 TTYH3 TXN TXNDC11 U2AF2 UBAP2L UBE2E3 UBQLN4 UBTF UHRF1 UNC119 USP1 VEZF1 VGLL4 WDR76 WIPI2 WIZ WNK1 XPNPEP3 YBX3 ZCCHC8 ZMIZ2 ZMYND11 ZMYND8 ZSWIM6
Column: NIHMS59788-supplement-Supp_File_1.xls-Genes_positively_reg_by_EZH2-Genes_positively_regulated_by_EZH2
Caption: published gene sets with the most overlaps with the ‘invasive cell population high’ genes (**Supp. File 1**)

Paper: PMC4349503
